Paper: PMC2990637
Source: Rummagene, which extracts columns of genes from supplementary tables. Genes are given as human symbols even where the study used another organism, and not in the table's order.

Column: msb201071-s3.xls-S2-Table_S2_Pairwise_sample_comparisons; msb201071-s3.xls-S7-Unnamed_1; msb201071-s3.xls-S11-Unnamed_2
Caption: Supplementary Tables
Genes (5): C2, C3, C4A, C5, C6

Column: msb201071-s3.xls-S9-Unnamed_1
Caption: Supplementary Tables
Genes (16): CXCL2, CXCL6, EGF, ICAM2, ICAM3, IL16, LTBP1, NRG1, PDGFB, SELL, SELP, SPARC, TIMP3, TMPO, VEGFC, WNT11

Column: msb201071-s3.xls-S10-Unnamed_1
Caption: Supplementary Tables
Genes (5): CCL5, CXCL3, CXCL8, HBEGF, HGF

Column: msb201071-s3.xls-S11-Unnamed_1
Caption: Supplementary Tables
Genes (11): CCL2, CCL3, CCL4, COL18A1, CXCL10, DLL1, FST, IL15, TGFB2, TNFSF9, WNT5B

Column: msb201071-s3.xls-S12-Unnamed_1
Caption: Supplementary Tables
Genes (58): CCR1, CCR10, CCR2, CCR3, CCR4, CCR5, CCR6, CCR7, CCR8, CCR9, CD27, CD4, CD74, CRLF2, CSF1R, CSF3R, CX3CR1, CXCR2, CXCR3, CXCR4, CXCR6, EDNRA, EDNRB, EGFR, EPOR, FAS, FLT1, FLT3, FLT4, GFRA1, IGF1R, IGF2R, IL11RA, IL15RA, IL17RA, IL17RB, IL17RC, IL20RA, IL3RA, IL4R, IL5RA, IL7R, ITGB1, KIT, LEPR, LIFR, MPL, OSMR, PDGFRA, PDGFRB, PLAUR, TEK, TNFRSF10A, TNFRSF14, TNFRSF17, TNFRSF18, TNFRSF4, TNFRSF8

Column: msb201071-s3.xls-S13-Table_S13_Secreted_ligand_summary
Caption: Supplementary Tables
Genes (69): ADIPOQ, ANGPTL6, AREG, BDNF, BMP1, CCL2, CCL3, CCL4, CCL5, CSF1, CSF2, CXCL1, CXCL10, CXCL12, CXCL2, CXCL3, CXCL6, CXCL8, DLL1, EGF, EPO, FASLG, FGF11, FGF12, FGF18, FGF4, FST, HBEGF, HGF, IHH, IL13, IL15, IL16, IL18, IL1B, IL6, IL7, JAG1, JAG2, LIF, LTBP1, MIF, MMP9, NOTCH1, NOTCH2, NOTCH3, NOTCH4, NRG1, OSM, PDGFB, PLAU, PPBP, SPARC, TGFB1, TGFB2, TIMP1, TIMP3, TMPO, TNFSF4, TNFSF8, TNFSF9, VEGFA, VEGFB, VEGFC, WNT11, WNT16, WNT5B, WNT6, WNT9A

Column: msb201071-s3.xls-S14-Unnamed_1
Caption: Supplementary Tables
Genes (107): ADIPOQ, ANGPT1, ANGPTL2, ANGPTL3, ANGPTL5, ATM, BIRC5, BMI1, BMP4, CCL3, CCND1, CCND2, CCND3, CD34, CDKN1A, CDKN1B, CDKN2A, CDKN2C, CDX4, CEBPA, CREBBP, CSF2, CSF3, CTNNB1, CXCL12, CXCR4, DLL4, ELF4, ENG, EZH2, FASLG, FGF1, FGF2, FLT3, FLT3LG, FOXO1, FOXO3, FOXO4, GATA2, GFI1, GSK3B, HMGB3, HOXA7, HOXA9, HOXB4, HOXB6, ID1, IFNG, IGF2, IGFBP2, IHH, IL3, IL6, IL6ST, INHBA, INPP5D, IRGM, ITGA4, JAG1, JAK2, JUNB, KIT, KITLG, KMT2A, MAD1L1, MCL1, MEIS1, MMP9, MPL, MYB, MYC, MYCN, NOTCH1, PBX1, PCGF2, PHC1, PROM1, PTEN, PTGES, PTH, PTPN11, RAC1, RAC2, RB1, RBL1, RBL2, RUNX1, SH2B3, SHH, SMAD4, SMO, SPI1, SPP1, STAT5A, TAL1, TEK, TGFB1, TGFB2, TGFBR1, TGFBR2, THPO, THY1, TNF, TP53, WNT3A, WNT5A, ZFX

Column: msb201071-s2.xls-SF_R_assign-SF_Symbol; msb201071-s2.xls-R_C-SF_Symbol; msb201071-s2.xls-R_D-SF_Symbol; msb201071-s2.xls-R_Call-SF_Symbol
Caption: Supplementary Dataset
Genes (163): ADIPOQ, AGRP, ANGPTL2, ANGPTL3, ANGPTL4, ANGPTL7, AREG, BMP1, BMP10, BMP15, BMP2, BMP3, BMP4, BMP5, BMP7, BMP8A, BMP8B, BTC, CCL1, CCL11, CCL13, CCL14, CCL16, CCL17, CCL19, CCL2, CCL20, CCL21, CCL22, CCL23, CCL24, CCL25, CCL27, CCL3, CCL4, CCL5, CCL7, CCL8, CD70, CNTF, CRIPTO, CSF1, CSF2, CSF3, CTF1, CX3CL1, CXCL1, CXCL10, CXCL11, CXCL12, CXCL13, CXCL14, CXCL2, CXCL3, CXCL5, CXCL6, CXCL8, CXCL9, DLL3, EDN1, EDN2, EDN3, EGF, EPO, FASLG, FGF1, FGF12, FGF13, FGF14, FGF17, FGF18, FGF2, FGF4, FGF6, FGF7, FGF8, FGF9, FLT3LG, GDNF, HCRT, HGF, IFNA1, IFNB1, IFNG, IFNW1, IGF1, IGF2, IHH, IL10, IL11, IL12A, IL12B, IL13, IL15, IL16, IL17A, IL17B, IL18, IL19, IL1A, IL1B, IL2, IL3, IL4, IL5, IL6, IL7, INHA, INHBA, INHBB, JAG1, JAG2, KITLG, LEP, LIF, LTA, MIF, MST1, NGF, NOTCH1, NOTCH2, NOTCH3, NOTCH4, NTF3, OSM, PDGFA, PDGFB, PGF, PLAU, PPBP, SHH, TGFA, TGFB1, TGFB2, TGFB3, THPO, TNF, TNFSF11, TNFSF13, TNFSF14, TNFSF15, TNFSF4, TNFSF8, TNFSF9, VEGFA, VEGFB, VEGFC, VEGFD, WNT1, WNT11, WNT16, WNT2, WNT2B, WNT3, WNT4, WNT5A, WNT5B, WNT6, WNT7A, WNT7B, WNT8B, XCL1, XCL2

Column: msb201071-s2.xls-SF_R_assign-R_Symbol; msb201071-s2.xls-R_C-R_Symbol
Caption: Supplementary Dataset
Genes (125): ACVR1, ACVR1B, ACVR2A, ACVR2B, ADIPOR1, ADIPOR2, ATRN, BMPR1A, BMPR1B, BMPR2, CCR1, CCR10, CCR2, CCR3, CCR4, CCR5, CCR6, CCR7, CCR8, CCR9, CD27, CD4, CD74, CSF1R, CSF2RA, CSF2RB, CSF3R, CX3CR1, CXCR2, CXCR3, CXCR4, CXCR5, EDNRA, EDNRB, EGFR, EPOR, FAS, FGFR1, FGFR2, FGFR3, FGFR4, FLT1, FLT3, FLT4, FZD1, FZD10, FZD2, FZD3, FZD4, FZD5, FZD6, FZD7, FZD8, FZD9, GFRA1, HCRTR1, HCRTR2, IFNAR1, IFNAR2, IGF1R, IGF2R, IL10RA, IL10RB, IL11RA, IL12RB1, IL12RB2, IL13RA1, IL13RA2, IL15RA, IL17RA, IL17RB, IL18R1, IL18RAP, IL1R1, IL1R2, IL20RA, IL2RA, IL2RB, IL2RG, IL3RA, IL4R, IL5RA, IL6R, IL6ST, IL7R, JAG1, JAG2, KDR, KIT, LEPR, LIFR, MET, MPL, MST1R, NGFR, NOTCH1, NOTCH2, NOTCH3, NOTCH4, NTRK1, NTRK2, NTRK3, OSMR, PDGFRA, PDGFRB, PLAUR, PTCH1, PTCH2, SMO, TEK, TGFBR1, TGFBR2, TNFRSF11A, TNFRSF11B, TNFRSF13B, TNFRSF14, TNFRSF17, TNFRSF1A, TNFRSF1B, TNFRSF21, TNFRSF25, TNFRSF4, TNFRSF8, TNFRSF9, XCR1

Column: msb201071-s2.xls-orphan_SF-Symbol
Caption: Supplementary Dataset
Genes (51): BDNF, CCL18, COL18A1, ENG, FST, GDF15, GLB1, HBEGF, ICAM1, ICAM2, ICAM3, IGFBP1, IGFBP2, IGFBP3, IGFBP4, IL1RN, ITGAL, ITGAM, LECT2, LPA, LTBP1, MMP1, MMP10, MMP11, MMP12, MMP13, MMP14, MMP19, MMP20, MMP7, MMP8, MMP9, NRG1, NRG2, NRN1, NRTN, PLG, SELE, SELL, SELP, SLPI, SPARC, THBS1, TIMP1, TIMP2, TIMP3, TIMP4, TMPO, TNFSF10, TNFSF18, VCAM1

Column: msb201071-s2.xls-orphan_R-Symbol
Caption: Supplementary Dataset
Genes (10): ACKR3, CXCR6, GPC1, GPC3, GPC4, GPC5, GPC6, IL17RC, IL1RN, ITGB1

Column: msb201071-s2.xls-SF_B-Symbol; msb201071-s2.xls-SF_Call-SF_Symbol
Caption: Supplementary Dataset
Genes (214): ADIPOQ, AGRP, ANGPTL2, ANGPTL3, ANGPTL4, ANGPTL7, AREG, BDNF, BMP1, BMP10, BMP15, BMP2, BMP3, BMP4, BMP5, BMP7, BMP8A, BMP8B, BTC, CCL1, CCL11, CCL13, CCL14, CCL16, CCL17, CCL18, CCL19, CCL2, CCL20, CCL21, CCL22, CCL23, CCL24, CCL25, CCL27, CCL3, CCL4, CCL5, CCL7, CCL8, CD70, CNTF, COL18A1, CRIPTO, CSF1, CSF2, CSF3, CTF1, CX3CL1, CXCL1, CXCL10, CXCL11, CXCL12, CXCL13, CXCL14, CXCL2, CXCL3, CXCL5, CXCL6, CXCL8, CXCL9, DLL3, EDN1, EDN2, EDN3, EGF, ENG, EPO, FASLG, FGF1, FGF12, FGF13, FGF14, FGF17, FGF18, FGF2, FGF4, FGF6, FGF7, FGF8, FGF9, FLT3LG, FST, GDF15, GDNF, GLB1, HBEGF, HCRT, HGF, ICAM1, ICAM2, ICAM3, IFNA1, IFNB1, IFNG, IFNW1, IGF1, IGF2, IGFBP1, IGFBP2, IGFBP3, IGFBP4, IHH, IL10, IL11, IL12A, IL12B, IL13, IL15, IL16, IL17A, IL17B, IL18, IL19, IL1A, IL1B, IL1RN, IL2, IL3, IL4, IL5, IL6, IL7, INHA, INHBA, INHBB, ITGAL, ITGAM, JAG1, JAG2, KITLG, LECT2, LEP, LIF, LPA, LTA, LTBP1, MIF, MMP1, MMP10, MMP11, MMP12, MMP13, MMP14, MMP19, MMP20, MMP7, MMP8, MMP9, MST1, NGF, NOTCH1, NOTCH2, NOTCH3, NOTCH4, NRG1, NRG2, NRN1, NRTN, NTF3, OSM, PDGFA, PDGFB, PGF, PLAU, PLG, PPBP, SELE, SELL, SELP, SHH, SLPI, SPARC, TGFA, TGFB1, TGFB2, TGFB3, THBS1, THPO, TIMP1, TIMP2, TIMP3, TIMP4, TMPO, TNF, TNFSF10, TNFSF11, TNFSF13, TNFSF14, TNFSF15, TNFSF18, TNFSF4, TNFSF8, TNFSF9, VCAM1, VEGFA, VEGFB, VEGFC, VEGFD, WNT1, WNT11, WNT16, WNT2, WNT2B, WNT3, WNT4, WNT5A, WNT5B, WNT6, WNT7A, WNT7B, WNT8B, XCL1, XCL2

Column: msb201071-s2.xls-R_B-Symbol
Caption: Supplementary Dataset
Genes (135): ACKR3, ACVR1, ACVR1B, ACVR2A, ACVR2B, ADIPOR1, ADIPOR2, ATRN, BMPR1A, BMPR1B, BMPR2, CCR1, CCR10, CCR2, CCR3, CCR4, CCR5, CCR6, CCR7, CCR8, CCR9, CD27, CD4, CD74, CSF1R, CSF2RA, CSF2RB, CSF3R, CX3CR1, CXCR2, CXCR3, CXCR4, CXCR5, CXCR6, EDNRA, EDNRB, EGFR, EPOR, FAS, FGFR1, FGFR2, FGFR3, FGFR4, FLT1, FLT3, FLT4, FZD1, FZD10, FZD2, FZD3, FZD4, FZD5, FZD6, FZD7, FZD8, FZD9, GFRA1, GPC1, GPC3, GPC4, GPC5, GPC6, HCRTR1, HCRTR2, IFNAR1, IFNAR2, IGF1R, IGF2R, IL10RA, IL10RB, IL11RA, IL12RB1, IL12RB2, IL13RA1, IL13RA2, IL15RA, IL17RA, IL17RB, IL17RC, IL18R1, IL18RAP, IL1R1, IL1R2, IL1RN, IL20RA, IL2RA, IL2RB, IL2RG, IL3RA, IL4R, IL5RA, IL6R, IL6ST, IL7R, ITGB1, JAG1, JAG2, KDR, KIT, LEPR, LIFR, MET, MPL, MST1R, NGFR, NOTCH1, NOTCH2, NOTCH3, NOTCH4, NTRK1, NTRK2, NTRK3, OSMR, PDGFRA, PDGFRB, PLAUR, PTCH1, PTCH2, SMO, TEK, TGFBR1, TGFBR2, TNFRSF11A, TNFRSF11B, TNFRSF13B, TNFRSF14, TNFRSF17, TNFRSF1A, TNFRSF1B, TNFRSF21, TNFRSF25, TNFRSF4, TNFRSF8, TNFRSF9, XCR1
